Source: Rummagene, which extracts columns of genes from supplementary tables. Genes are given as human symbols even where the study used another organism, and not in the table's order.

Genes (29): TOMM40, CSNK2B, UBC, MFN1, MTERF3, TOMM6, PINK1, MFN2, TOMM22, RPS27A, TOMM20, SRC, MAP1LC3A, UBB, VDAC1, ATG12, UBA52, CSNK2A2, TOMM5, PGAM5, ULK1, PRKN, SQSTM1, CSNK2A1, TOMM7, ATG5, MAP1LC3B, FUNDC1, TOMM70
Column: Table1.xlsx-Sheet1-REACTOME_MITOPHAGY

Genes (24): FUNDC1, MAP1LC3B, UBA52, UBC, UBB, MFN1, SQSTM1, RPS27A, MAP1LC3A, ATG5, ULK1, PGAM5, CSNK2A1, TOMM20, TOMM7, TOMM40, MFN2, CSNK2A2, ATG12, TOMM22, SRC, VDAC1, CSNK2B, PINK1
Column: Table2.xlsx-supplement_table2_副本-Unnamed_0

Genes (10): ATG12, MAP1LC3A, PINK1, CSNK2B, TOMM20, MAP1LC3B, MFN1, CSNK2A2, PGAM5, TOMM40
Column: Table3.xlsx-Sheet1-Gene

Paper: PMC11442249
